Paper: PMC12645597
Source: Rummagene, which extracts columns of genes from supplementary tables. Genes are given as human symbols even where the study used another organism, and not in the table's order.

Column: bmjopen-15-11.nxml-Table_6-Protein
Genes (29): CXCL17, ALPP, CA6, ITGAM, TNFRSF10B, IGFBP4, TREM2, ASGR1, CD302, PIGR, CEACAM5, CD83, ADM, WFDC2, ITGAV, HAVCR1, ITGB2, GDF15, TNFRSF1B, MSLN, ITGA11, ACVRL1, TNFRSF1A, PLAUR, NECTIN2, SCARB2, LAMP3, TNFRSF10A, PRSS8

Column: bmjopen-15-11-s001.docx-6-Protein
Genes (36): SCARB2, CA6, FAP, CXCL17, ASGR1, ALPP, ITGA11, HAVCR2, CD302, CD83, ITGAM, EDA2R, ACVRL1, ITGAV, GDF15, PRSS8, TNFRSF10A, TNFRSF1B, CEACAM5, PLAUR, MMP7, TNFRSF1A, ITGB2, NECTIN2, MSLN, TREM2, WFDC2, REN, IGFBP4, PIGR, ANGPT2, ADM, HAVCR1, VSIG4, LAMP3, TNFRSF10B
